Paper: PMC8674359
Gene lists read by software from the paper's tables and supplementary files (Rummagene). Names were converted to human gene symbols, whatever the organism studied; row order is not kept.

Column: 41368_2021_140_MOESM13_ESM.docx-0-Primer
Caption: Supplementary Table
Genes (10): ACAN, CEBPA, COL1A1, COL2A1, FABP4, GAPDH, IBSP, PPARG, RUNX2, SOX9
